Gene lists read by software from the paper's tables and supplementary files (Rummagene). Names were converted to human gene symbols, whatever the organism studied; row order is not kept.

Genes (12): LIF, CXCL8, IL6, MMP2, PLAU, THBD, DCN, COL1A2, MGP, MMP1, CCL2, MMP9
Column: Table_1.xlsx-Goat_BTM_HNGC-M0
Caption: The homologies, novel annotations, and the final lists of BTM genes are provided in **Supplementary Materials**  Click here for additional data file

Genes (25): ITGB3, CAV2, COL6A2, PTK2, COL6A3, FN1, LAMB2, MYL9, EGFR, ITGA5, TNC, ITGA9, COL4A2, MET, COL4A1, LAMB1, KDR, ITGAV, PDGFRA, COL5A2, COL1A1, ITGA2B, PDGFRB, COL1A2, LAMC1
Column: Table_1.xlsx-Goat_BTM_HNGC-M1_0
Caption: The homologies, novel annotations, and the final lists of BTM genes are provided in **Supplementary Materials**  Click here for additional data file

Genes (11): COL4A1, LAMB1, COL1A2, COL4A2, COL1A1, TNC, VWF, LAMB2, LAMC1, FN1, FBN1
Column: Table_1.xlsx-Goat_BTM_HNGC-M1_1
Caption: The homologies, novel annotations, and the final lists of BTM genes are provided in **Supplementary Materials**  Click here for additional data file

Genes (29): NR3C2, UNG, MELK, PSIP1, EZH2, GMNN, FBXO5, CDC6, ARID4A, HOXA9, MAP4K1, MCM4, RFC1, POLE2, MCM2, RAD51, OSBPL7, H2BC12, MEIS2, RANBP1, ARHGAP6, WEE1, ATAD2, MCM6, ERBIN, E2F7, TLE4, ZNF367, PCNA
Column: Table_1.xlsx-Goat_BTM_HNGC-M10_0
Caption: The homologies, novel annotations, and the final lists of BTM genes are provided in **Supplementary Materials**  Click here for additional data file

Genes (19): SLBP, ERBIN, E2F7, NASP, KNTC1, PRIM1, MCM4, MELK, RAD51, POLE2, PKMYT1, POLA2, FBXO5, RANBP1, CDC6, WEE1, CIT, SKP2, PCNA
Column: Table_1.xlsx-Goat_BTM_HNGC-M10_1
Caption: The homologies, novel annotations, and the final lists of BTM genes are provided in **Supplementary Materials**  Click here for additional data file

Genes (10): RASGRP2, ARRB2, FLNA, MAP3K11, AKT1, TGFB1, MAP2K2, RASGRP4, MAP4K1, RAC2
Column: Table_1.xlsx-Goat_BTM_HNGC-M100
Caption: The homologies, novel annotations, and the final lists of BTM genes are provided in **Supplementary Materials**  Click here for additional data file

Genes (14): DEK, PIK3C3, PPP1R12A, IMPA1, CLK1, PIKFYVE, SYNJ1, DCPH1, MICU2, SP3, AGL, PHTF2, SLC35A1, PIK3C2A
Column: Table_1.xlsx-Goat_BTM_HNGC-M101
Caption: The homologies, novel annotations, and the final lists of BTM genes are provided in **Supplementary Materials**  Click here for additional data file

Genes (11): SMAD1, PNOC, AMOTL2, BTLA, ADGRL4, GNG12, GHR, CD79A, STAP1, CAV2, P2RX5
Column: Table_1.xlsx-Goat_BTM_HNGC-M102
Caption: The homologies, novel annotations, and the final lists of BTM genes are provided in **Supplementary Materials**  Click here for additional data file

Genes (46): MCM7, HDAC2, PKMYT1, ESPL1, PLK1, RAD21, SMC3, RBL2, CCNB1, CDK2, MAD2L1, MCM5, CDKN2C, ATR, CDC25A, CDC45, E2F1, DBF4, RBL1, CHEK1, CDC20, CDKN2A, E2F2, MCM3, CDC25C, CDKN1B, TTK, CHEK2, CCNB2, E2F5, SKP2, BUB1, BUB1B, ANAPC10, MCM4, TFDP1, CDKN1A, CDC23, MCM2, PCNA, CCNE1, CDC6, CCNE2, WEE1, MCM6, CCNA2
Column: Table_1.xlsx-Goat_BTM_HNGC-M103
Caption: The homologies, novel annotations, and the final lists of BTM genes are provided in **Supplementary Materials**  Click here for additional data file

Genes (9): MGLL, MLLT3, JUP, ZNF423, GNAZ, CRIM1, FSTL1, MEF2C, PDGFRA
Column: Table_1.xlsx-Goat_BTM_HNGC-M104
Caption: The homologies, novel annotations, and the final lists of BTM genes are provided in **Supplementary Materials**  Click here for additional data file

Genes (17): IRAK3, IGFBP7, LPCAT2, BTBD3, MGST1, CPNE2, CLEC11A, CA2, CDKN2C, PTX3, RETN, BPI, JAG1, SLC22A4, BEX2, PROK2, H1-0
Column: Table_1.xlsx-Goat_BTM_HNGC-M105
Caption: The homologies, novel annotations, and the final lists of BTM genes are provided in **Supplementary Materials**  Click here for additional data file

Genes (17): NUP37, NUP35, NUP42, NUP133, NUP88, XPO1, RAN, SEH1L, RANBP1, NUP160, NUP62, NUP155, NUP205, NUP43, NUP107, NUP54, NUP85
Column: Table_1.xlsx-Goat_BTM_HNGC-M106_0
Caption: The homologies, novel annotations, and the final lists of BTM genes are provided in **Supplementary Materials**  Click here for additional data file

Genes (10): NUP37, GTF2H1, SLBP, NUP160, NUP107, SMC1A, NUP133, NUP43, SEH1L, NUP85
Column: Table_1.xlsx-Goat_BTM_HNGC-M106_1
Caption: The homologies, novel annotations, and the final lists of BTM genes are provided in **Supplementary Materials**  Click here for additional data file

Genes (10): HOXB2, HOXA4, HOXA10, HOXB9, HOXA6, HOXA3, HOXA2, HOXB6, HOXB3, HOXA9
Column: Table_1.xlsx-Goat_BTM_HNGC-M107
Caption: The homologies, novel annotations, and the final lists of BTM genes are provided in **Supplementary Materials**  Click here for additional data file

Genes (8): EHF, CDCA7, AXIN2, TSPAN8, GPX2, RNF43, MISP, ASCL2
Column: Table_1.xlsx-Goat_BTM_HNGC-M108
Caption: The homologies, novel annotations, and the final lists of BTM genes are provided in **Supplementary Materials**  Click here for additional data file

Genes (15): CCR2, CORO1A, S1PR1, TGFBR3, SYNE2, CCR7, TRIB1, BCL2, CCR1, LEF1, IL6R, LRRK2, NCKAP1L, GATA3, C3AR1
Column: Table_1.xlsx-Goat_BTM_HNGC-M109
Caption: The homologies, novel annotations, and the final lists of BTM genes are provided in **Supplementary Materials**  Click here for additional data file

Genes (86): ALDH2, SLC15A3, CPVL, ADGRE2, CD33, CSTA, LGALS2, ALOX5, CFP, BTK, IRAK3, HCK, STAB1, CTSH, TLR8, FGL2, CRISPLD2, MTMR11, SGK1, PFDN5, PLBD1, CSF2RA, VNN2, MYCL, PADI2, CST3, QPCT, PLAUR, SPI1, MPEG1, TYROBP, CD86, TGFBI, RAB32, CFD, NCF2, CEBPA, CLEC4A, BST1, CEBPD, CYFIP1, NFE2, PLXDC2, RASSF4, LY86, TLR5, MAFB, GCA, KYNU, FCN1, TMEM176A, CD93, PYGL, TREM1, MEGF9, LAT2, TFEC, GRN, CPPED1, F13A1, C5AR1, EPB41L3, FCGRT, SIRPB1, SLC11A1, BLVRB, DMXL2, FYB1, IFI30, CSF3R, SIRPA, FCGR1A, MGST1, SHTN1, LRP1, RNF130, SCPEP1, SULF2, TBXAS1, LYN, FGR, AIF1, AQP9, SERPINA1, TIMP2, MSRB1
Column: Table_1.xlsx-Goat_BTM_HNGC-M11_0
Caption: The homologies, novel annotations, and the final lists of BTM genes are provided in **Supplementary Materials**  Click here for additional data file

Genes (21): FCER1G, LYN, DOK2, PSAP, F5, CFD, SLC16A3, CD36, SYK, ITGAM, P2RX1, SLC7A7, PECAM1, SERPINA1, PLAUR, SERPINB2, GNB4, F13A1, TREM1, SIRPA, JAML
Column: Table_1.xlsx-Goat_BTM_HNGC-M11_1
Caption: The homologies, novel annotations, and the final lists of BTM genes are provided in **Supplementary Materials**  Click here for additional data file

Genes (5): CAMK1, NCF2, SLC11A1, IGSF6, PAK1
Column: Table_1.xlsx-Goat_BTM_HNGC-M11_2
Caption: The homologies, novel annotations, and the final lists of BTM genes are provided in **Supplementary Materials**  Click here for additional data file

Genes (8): SEMA6A, PTK2, COL1A1, MYH10, NRP1, RRAS, COL1A2, RHOC
Column: Table_1.xlsx-Goat_BTM_HNGC-M110
Caption: The homologies, novel annotations, and the final lists of BTM genes are provided in **Supplementary Materials**  Click here for additional data file

Genes (16): IFI35, LY86, AIF1, RIPK2, PSMB8, CXCL16, TNFSF13B, USP18, KYNU, CTSS, TAP1, FES, ZBP1, EREG, THBS1, TLR7
Column: Table_1.xlsx-Goat_BTM_HNGC-M111_0
Caption: The homologies, novel annotations, and the final lists of BTM genes are provided in **Supplementary Materials**  Click here for additional data file

Genes (9): IFIT2, USP18, PSMB8, PSMB10, TNFSF13B, TAP1, RIGI, ZBP1, CXCL10
Column: Table_1.xlsx-Goat_BTM_HNGC-M111_1
Caption: The homologies, novel annotations, and the final lists of BTM genes are provided in **Supplementary Materials**  Click here for additional data file

Genes (15): CFH, C2, CFD, C3, C1QB, C1S, C1QC, SERPING1, C3AR1, C7, C1R, CFI, C1QA, CFB, C5AR1
Column: Table_1.xlsx-Goat_BTM_HNGC-M112_0
Caption: The homologies, novel annotations, and the final lists of BTM genes are provided in **Supplementary Materials**  Click here for additional data file

Genes (9): CLU, IL33, C1S, CFB, C7, C3, CFI, C1R, PROS1
Column: Table_1.xlsx-Goat_BTM_HNGC-M112_1
Caption: The homologies, novel annotations, and the final lists of BTM genes are provided in **Supplementary Materials**  Click here for additional data file

Genes (8): TLR8, LPCAT2, SORT1, WLS, SGMS2, STEAP4, PDGFC, B3GNT5
Column: Table_1.xlsx-Goat_BTM_HNGC-M113
Caption: The homologies, novel annotations, and the final lists of BTM genes are provided in **Supplementary Materials**  Click here for additional data file

Genes (33): SYNGR1, ATP8B4, LGALS12, PKP4, MGST1, ELANE, ACTN1, CLEC11A, MS4A3, ST3GAL6, IGFBP7, NREP, GGH, SLC40A1, ASIC1, MLC1, NFE2, DOCK5, TSPAN2, MPO, RUNX2, TAL1, CPNE2, ZNRF1, BST1, FAH, PDGFC, OTULINL, CDK6, SVIL, BTBD3, JAG1, KCNK5
Column: Table_1.xlsx-Goat_BTM_HNGC-M114_0
Caption: The homologies, novel annotations, and the final lists of BTM genes are provided in **Supplementary Materials**  Click here for additional data file

Genes (9): PLA2G4A, SLC40A1, OSBPL1A, LPCAT2, FAH, SVIL, ST3GAL6, MBOAT2, IGFBP7
Column: Table_1.xlsx-Goat_BTM_HNGC-M114_1
Caption: The homologies, novel annotations, and the final lists of BTM genes are provided in **Supplementary Materials**  Click here for additional data file

Genes (10): IL2RA, IL23A, IL7R, CSF3, IFNG, IL15RA, LIF, IL15, IL6, IL10
Column: Table_1.xlsx-Goat_BTM_HNGC-M115
Caption: The homologies, novel annotations, and the final lists of BTM genes are provided in **Supplementary Materials**  Click here for additional data file

Genes (12): CAV1, WWTR1, ERRFI1, OSMR, CXCL12, YAP1, FSTL1, CCN1, VCAM1, EPS8, ADGRF5, PDGFRA
Column: Table_1.xlsx-Goat_BTM_HNGC-M116
Caption: The homologies, novel annotations, and the final lists of BTM genes are provided in **Supplementary Materials**  Click here for additional data file

Genes (19): LEF1, CD6, PTPRC, CD96, LY9, CXCR3, NELL2, PRKCQ, PSTPIP1, CD40LG, SPOCK2, ZAP70, CORO1A, BCL2, PLEK, SELPLG, PPP2R1A, NINJ1, ADAM9
Column: Table_1.xlsx-Goat_BTM_HNGC-M117
Caption: The homologies, novel annotations, and the final lists of BTM genes are provided in **Supplementary Materials**  Click here for additional data file

Genes (52): DOK3, LGALS3, VNN1, ARHGEF10L, HCAR2, CD4, RNASE6, NACC2, NAIP, ACP3, MGAM, SLC24A4, PID1, LRRK2, MPP1, RHOU, STEAP4, ST3GAL6, LTBR, EMILIN2, TNFRSF1B, TNFSF13B, MTARC1, MCEMP1, ACSL1, PTX3, SAMHD1, CTSS, BCL6, EVI5, MYO1F, SMARCD3, CXCR2, DUSP6, TMEM176B, JAML, IL1R2, CARD9, HAL, CD68, FGD4, DYSF, F5, PAK1, HHEX, C1orf162, PGD, DOCK5, PTGS2, ADGRE1, LY96, DPYD
Column: Table_1.xlsx-Goat_BTM_HNGC-M118_0
Caption: The homologies, novel annotations, and the final lists of BTM genes are provided in **Supplementary Materials**  Click here for additional data file

Genes (15): TNFRSF1B, MCEMP1, TMEM176B, SLC24A4, ADGRE1, IL1R2, STEAP4, TNFSF13B, S1PR3, SLC16A3, MCTP1, NFAM1, LTBR, C1orf162, CD4
Column: Table_1.xlsx-Goat_BTM_HNGC-M118_1
Caption: The homologies, novel annotations, and the final lists of BTM genes are provided in **Supplementary Materials**  Click here for additional data file

Genes (10): RIN2, IL1RN, RGL1, PLXDC2, PRKCD, SLAMF8, IL4I1, CD86, ATP1B1, CD83
Column: Table_1.xlsx-Goat_BTM_HNGC-M119
Caption: The homologies, novel annotations, and the final lists of BTM genes are provided in **Supplementary Materials**  Click here for additional data file

Genes (9): LCK, CHST15, LAT, TRAT1, THEM4, GRAP2, SPNS1, SH2D1A, CD28
Column: Table_1.xlsx-Goat_BTM_HNGC-M12
Caption: The homologies, novel annotations, and the final lists of BTM genes are provided in **Supplementary Materials**  Click here for additional data file

Genes (11): SIGIRR, ARHGAP15, ARHGAP4, HCLS1, ARRB2, GATA3, LYN, MAP4K1, DGKZ, LPXN, VAV1
Column: Table_1.xlsx-Goat_BTM_HNGC-M120
Caption: The homologies, novel annotations, and the final lists of BTM genes are provided in **Supplementary Materials**  Click here for additional data file

Genes (10): IRF4, TAP1, CD27, BIRC3, SLAMF7, IL15, PLSCR1, LY9, CCL19, GPR183
Column: Table_1.xlsx-Goat_BTM_HNGC-M121
Caption: The homologies, novel annotations, and the final lists of BTM genes are provided in **Supplementary Materials**  Click here for additional data file

Genes (11): MYLK, IGF1, NRP1, CXCL12, NR2F2, TGFB2, PODN, IGFBP5, CCL2, LAMA4, NBL1
Column: Table_1.xlsx-Goat_BTM_HNGC-M122
Caption: The homologies, novel annotations, and the final lists of BTM genes are provided in **Supplementary Materials**  Click here for additional data file

Genes (11): HBEGF, NR4A1, ICOSLG, GAB1, BCL11B, ALKAL2, VPREB3, VPREB1, NR4A3, EBF1, DLL1
Column: Table_1.xlsx-Goat_BTM_HNGC-M123
Caption: The homologies, novel annotations, and the final lists of BTM genes are provided in **Supplementary Materials**  Click here for additional data file

Genes (17): ABCG2, NEDD4L, KCNH2, ELANE, SNCA, AQP1, SLC4A1, HP, ALAS2, TGM2, PROK2, C5AR1, ABCB6, LTF, SLC40A1, C3AR1, RHAG
Column: Table_1.xlsx-Goat_BTM_HNGC-M124
Caption: The homologies, novel annotations, and the final lists of BTM genes are provided in **Supplementary Materials**  Click here for additional data file

Genes (11): PSD, FUT7, ELAVL3, SOX15, MAPRE3, ADGRD2, GP1BB, PRKCG, CDKN2B, TCF15, ZNF205
Column: Table_1.xlsx-Goat_BTM_HNGC-M125
Caption: The homologies, novel annotations, and the final lists of BTM genes are provided in **Supplementary Materials**  Click here for additional data file

Genes (12): APBB1, CD4, SH2D1A, PCSK5, BCL11B, SLC40A1, LAT, CHI3L2, ASRGL1, CD3E, UBASH3A, TCF4
Column: Table_1.xlsx-Goat_BTM_HNGC-M126
Caption: The homologies, novel annotations, and the final lists of BTM genes are provided in **Supplementary Materials**  Click here for additional data file

Genes (12): USP18, IFIH1, IFITM3, IFIT1, IRF7, TAP1, STAT1, HERC5, PLSCR1, IFITM1, RSAD2, PARP9
Column: Table_1.xlsx-Goat_BTM_HNGC-M127
Caption: The homologies, novel annotations, and the final lists of BTM genes are provided in **Supplementary Materials**  Click here for additional data file

Genes (10): NDUFA5, ARID4A, RNF6, PSMC6, CCNT2, USP1, CLK1, RNF139, SP3, PIK3C2A
Column: Table_1.xlsx-Goat_BTM_HNGC-M128
Caption: The homologies, novel annotations, and the final lists of BTM genes are provided in **Supplementary Materials**  Click here for additional data file

Genes (13): PIK3C3, PLEKHF2, PIK3C2A, PIKFYVE, BLTP1, PANK3, FNDC3A, IMPA1, SYNJ1, AVL9, SRP9, GOLM2, MED23
Column: Table_1.xlsx-Goat_BTM_HNGC-M129
Caption: The homologies, novel annotations, and the final lists of BTM genes are provided in **Supplementary Materials**  Click here for additional data file

Genes (10): CCL4, IL1B, IRF7, CXCL10, IL6, PYCARD, ZBP1, CCL5, RIGI, NFKBIA
Column: Table_1.xlsx-Goat_BTM_HNGC-M13
Caption: The homologies, novel annotations, and the final lists of BTM genes are provided in **Supplementary Materials**  Click here for additional data file

Genes (9): PTGER2, XCL1, S1PR5, PDE4D, CCL5, GPR18, PTGDR, F2R, ITPR3
Column: Table_1.xlsx-Goat_BTM_HNGC-M130
Caption: The homologies, novel annotations, and the final lists of BTM genes are provided in **Supplementary Materials**  Click here for additional data file

Genes (11): ACTN1, HEMGN, TNS1, MS4A3, FHL2, INHBA, GMPR, PRKAR2B, TAL1, XK, GFI1B
Column: Table_1.xlsx-Goat_BTM_HNGC-M131
Caption: The homologies, novel annotations, and the final lists of BTM genes are provided in **Supplementary Materials**  Click here for additional data file

Genes (7): HCAR2, PROK2, GNG10, C5AR1, PTAFR, CXCR1, FFAR2
Column: Table_1.xlsx-Goat_BTM_HNGC-M132
Caption: The homologies, novel annotations, and the final lists of BTM genes are provided in **Supplementary Materials**  Click here for additional data file

Genes (14): EHF, CDH3, SFN, KRT19, JUP, LSR, CLDN3, CDH1, CCL3, CLDN4, EPCAM, CLDN7, SPINT1, EPS8L1
Column: Table_1.xlsx-Goat_BTM_HNGC-M133_0
Caption: The homologies, novel annotations, and the final lists of BTM genes are provided in **Supplementary Materials**  Click here for additional data file

Genes (11): CLDN7, LAMA3, LAMB3, CDH3, CLDN3, ITGB4, LAMC2, CDH1, ITGB6, CLDN4, JUP
Column: Table_1.xlsx-Goat_BTM_HNGC-M133_1
Caption: The homologies, novel annotations, and the final lists of BTM genes are provided in **Supplementary Materials**  Click here for additional data file

Genes (15): CD72, DHCR24, PTK2, CSRP2, NAV1, RASAL2, RGL1, EMP2, SH2D4B, LARGE1, IRAG1, CIITA, TMED6, ENG, STK32B
Column: Table_1.xlsx-Goat_BTM_HNGC-M134
Caption: The homologies, novel annotations, and the final lists of BTM genes are provided in **Supplementary Materials**  Click here for additional data file

Genes (15): SLC17A3, ENPEP, KRT19, GALNT14, ALPK2, SEMA5B, NAT8, AGXT2, SLC6A13, BBOX1, LRP2, GAL3ST1, CUBN, PAX2, NHLH2
Column: Table_1.xlsx-Goat_BTM_HNGC-M135_0
Caption: The homologies, novel annotations, and the final lists of BTM genes are provided in **Supplementary Materials**  Click here for additional data file

Genes (12): LAMA2, ACMSD, SLC17A3, GALNT14, ALPK2, NAT8, SLC6A13, ENPEP, CUBN, GAL3ST1, KCNJ16, SLC3A1
Column: Table_1.xlsx-Goat_BTM_HNGC-M135_1
Caption: The homologies, novel annotations, and the final lists of BTM genes are provided in **Supplementary Materials**  Click here for additional data file

Genes (16): GBF1, MAP2K2, NUCB1, ABHD17A, PNPLA6, GNB2, GET3, DNM2, CTSD, PKN1, GNAI2, NR1H2, GPS1, COPE, NAPA, CAPN1
Column: Table_1.xlsx-Goat_BTM_HNGC-M136
Caption: The homologies, novel annotations, and the final lists of BTM genes are provided in **Supplementary Materials**  Click here for additional data file

Genes (15): ROCK1, ACBD3, RNF6, AGL, ZMYM2, PLEKHF2, TLK1, ATF2, TCERG1, USP1, PANK3, TSNAX, PIKFYVE, PHTF2, SMARCA5
Column: Table_1.xlsx-Goat_BTM_HNGC-M137
Caption: The homologies, novel annotations, and the final lists of BTM genes are provided in **Supplementary Materials**  Click here for additional data file

Genes (11): UBE2Q2, SRP9, USP1, RPS6KB1, RNF6, PHTF2, NRAS, ZBTB41, PIK3C2A, UBR1, MBNL2
Column: Table_1.xlsx-Goat_BTM_HNGC-M138
Caption: The homologies, novel annotations, and the final lists of BTM genes are provided in **Supplementary Materials**  Click here for additional data file

Genes (10): CTSS, AP1S2, GAA, SORT1, PSAP, CTSH, CTSB, CD68, SLC11A1, NPC2
Column: Table_1.xlsx-Goat_BTM_HNGC-M139
Caption: The homologies, novel annotations, and the final lists of BTM genes are provided in **Supplementary Materials**  Click here for additional data file

Genes (12): RASGRP1, NOG, SPOCK2, TCF7, BCL11B, CD28, ITK, MAL, TXK, LRRN3, UBASH3A, SH2D1A
Column: Table_1.xlsx-Goat_BTM_HNGC-M14
Caption: The homologies, novel annotations, and the final lists of BTM genes are provided in **Supplementary Materials**  Click here for additional data file

Genes (13): FLRT2, CFP, TIMP2, MMP9, IGFBP7, LAMA2, PRTN3, MMP8, CRISPLD2, TFF3, LTBP2, SLPI, CRISP3
Column: Table_1.xlsx-Goat_BTM_HNGC-M140
Caption: The homologies, novel annotations, and the final lists of BTM genes are provided in **Supplementary Materials**  Click here for additional data file

Genes (21): B3GNT5, NR1I2, B3GNT3, FOXA3, LGALS4, FABP1, FUT4, HEPH, FA2H, TMEM45B, SKA1, PRR15L, GMDS, EPCAM, TMPRSS2, GPX2, MISP, NOX1, ST3GAL6, PIP5K1B, MEP1A
Column: Table_1.xlsx-Goat_BTM_HNGC-M141
Caption: The homologies, novel annotations, and the final lists of BTM genes are provided in **Supplementary Materials**  Click here for additional data file

Genes (11): SLC28A1, SEMA5B, SLC6A13, SLC17A3, KCNIP4, SLC17A1, PAX2, NLGN1, SLC13A1, ASPA, CUBN
Column: Table_1.xlsx-Goat_BTM_HNGC-M142
Caption: The homologies, novel annotations, and the final lists of BTM genes are provided in **Supplementary Materials**  Click here for additional data file

Genes (10): NUP160, NUP42, SEH1L, NUP205, SLBP, NCBP2, NUP133, NUP107, NUP54, NUP155
Column: Table_1.xlsx-Goat_BTM_HNGC-M143
Caption: The homologies, novel annotations, and the final lists of BTM genes are provided in **Supplementary Materials**  Click here for additional data file

Genes (15): MCTS1, PSMA6, CUL5, NEK7, UBA3, HDAC2, ERBIN, TLK1, CCNC, COPS5, PPP1R12A, VPS4B, RBM7, PSMC6, RAD21
Column: Table_1.xlsx-Goat_BTM_HNGC-M144
Caption: The homologies, novel annotations, and the final lists of BTM genes are provided in **Supplementary Materials**  Click here for additional data file

Genes (16): MYLK, MRGPRF, CAV2, CAVIN2, MYH11, TAGLN, ACTG2, TPM1, PALLD, EPS8, TPM2, CALD1, PLN, IRAG1, SVIL, ACTA2
Column: Table_1.xlsx-Goat_BTM_HNGC-M145_0
Caption: The homologies, novel annotations, and the final lists of BTM genes are provided in **Supplementary Materials**  Click here for additional data file

Genes (14): VCL, LMOD1, MYL9, ACTG2, TPM2, SORBS1, SYNPO2, TPM1, ACTA2, TNS1, CALD1, MYH11, CAV2, MYLK
Column: Table_1.xlsx-Goat_BTM_HNGC-M145_1
Caption: The homologies, novel annotations, and the final lists of BTM genes are provided in **Supplementary Materials**  Click here for additional data file

Genes (14): VPS4B, ZFYVE16, PPP1R12A, SIRT1, SEC63, NUP107, SRP9, RAD21, TMX1, NUP133, PIK3C2A, CLINT1, ZFAND6, PIKFYVE
Column: Table_1.xlsx-Goat_BTM_HNGC-M147
Caption: The homologies, novel annotations, and the final lists of BTM genes are provided in **Supplementary Materials**  Click here for additional data file

Genes (11): STXBP3, NUP160, EEA1, CDC50A, MORC3, SPAST, SEC23A, RB1, ADAM9, SEC24B, SYNJ1
Column: Table_1.xlsx-Goat_BTM_HNGC-M148
Caption: The homologies, novel annotations, and the final lists of BTM genes are provided in **Supplementary Materials**  Click here for additional data file

Genes (9): RNF186, TFAP2C, GIPC2, USH1C, SIX4, GREB1, SLC3A1, CLDN2, HNF4G
Column: Table_1.xlsx-Goat_BTM_HNGC-M149
Caption: The homologies, novel annotations, and the final lists of BTM genes are provided in **Supplementary Materials**  Click here for additional data file

Genes (13): KIF15, AURKA, TPX2, UBE2S, H2AX, PLK1, ESPL1, AURKB, KPNA2, BUB1B, KIF2C, RAN, RANBP1
Column: Table_1.xlsx-Goat_BTM_HNGC-M15
Caption: The homologies, novel annotations, and the final lists of BTM genes are provided in **Supplementary Materials**  Click here for additional data file

Genes (9): IRF7, OASL, RXRA, EIF2AK2, RSAD2, TAP1, PLSCR1, IFIT1, OAS1
Column: Table_1.xlsx-Goat_BTM_HNGC-M150
Caption: The homologies, novel annotations, and the final lists of BTM genes are provided in **Supplementary Materials**  Click here for additional data file

Genes (10): GREM1, ZNF521, PRKCH, INHBA, BCL11B, ADAM12, SMAD1, TIAM1, RORA, HHIP
Column: Table_1.xlsx-Goat_BTM_HNGC-M151
Caption: The homologies, novel annotations, and the final lists of BTM genes are provided in **Supplementary Materials**  Click here for additional data file

Genes (14): KCTD16, ST18, SYCP1, ZPBP, TRDN, TMEFF2, IFNA1, IMPG2, CCR9, MEFV, POU4F2, TAT, PPEF2, AMER2
Column: Table_1.xlsx-Goat_BTM_HNGC-M152_0
Caption: The homologies, novel annotations, and the final lists of BTM genes are provided in **Supplementary Materials**  Click here for additional data file

Genes (10): IMPG2, KCTD16, AMER2, TPTE, GTF2A1L, MEFV, TAT, POU4F2, ADAMTS20, TMEFF2
Column: Table_1.xlsx-Goat_BTM_HNGC-M152_1
Caption: The homologies, novel annotations, and the final lists of BTM genes are provided in **Supplementary Materials**  Click here for additional data file

Genes (8): ZPBP, AMER2, TAT, ADAMTS20, PPEF2, MEFV, IFNA1, TMEFF2
Column: Table_1.xlsx-Goat_BTM_HNGC-M152_2
Caption: The homologies, novel annotations, and the final lists of BTM genes are provided in **Supplementary Materials**  Click here for additional data file

Genes (13): SP3, SRP9, RANBP6, PIK3C2A, RNF6, PHTF2, C2orf69, SEC23A, AEBP2, RAP2C, SGTB, NRAS, TCF12
Column: Table_1.xlsx-Goat_BTM_HNGC-M153
Caption: The homologies, novel annotations, and the final lists of BTM genes are provided in **Supplementary Materials**  Click here for additional data file

Genes (26): GAL3ST1, CLTRN, SLC3A1, FXYD2, NR1H4, DPYS, SLC7A9, PDZK1, SLCO4C1, SLC6A12, AGXT2, BHMT2, AGMAT, ACSM5, BBOX1, SLC17A1, ACSM2B, RBP5, ACMSD, GBA3, SLC17A3, SLC6A13, NAT8, CCDC198, BHMT, SLC22A2
Column: Table_1.xlsx-Goat_BTM_HNGC-M154_0
Caption: The homologies, novel annotations, and the final lists of BTM genes are provided in **Supplementary Materials**  Click here for additional data file

Genes (17): SLC17A1, NLGN1, SLC13A1, SLC3A1, SLC22A2, SLC28A1, SLCO4C1, FXYD2, SLC16A4, SLC7A9, SLC2A2, SLC5A10, SLC22A11, SLC6A12, SLC17A3, SLC6A13, PDZK1
Column: Table_1.xlsx-Goat_BTM_HNGC-M154_1
Caption: The homologies, novel annotations, and the final lists of BTM genes are provided in **Supplementary Materials**  Click here for additional data file

Genes (8): S1PR3, P2RY2, PTGER2, PTAFR, C3AR1, PTH2R, LTB4R, PTGDR
Column: Table_1.xlsx-Goat_BTM_HNGC-M155
Caption: The homologies, novel annotations, and the final lists of BTM genes are provided in **Supplementary Materials**  Click here for additional data file

Genes (11): PVRIG, CD7, MATK, TIGIT, PPP1R16B, GIMAP6, GPR18, RASGRP1, CCL4, PTPN4, CX3CR1
Column: Table_1.xlsx-Goat_BTM_HNGC-M157
Caption: The homologies, novel annotations, and the final lists of BTM genes are provided in **Supplementary Materials**  Click here for additional data file

Genes (12): LHCGR, FGF5, ADAMTS20, ST14, TNR, IMPG2, SFN, MMP12, COL8A1, IFNA1, ITGB4, LAMC2
Column: Table_1.xlsx-Goat_BTM_HNGC-M158_0
Caption: The homologies, novel annotations, and the final lists of BTM genes are provided in **Supplementary Materials**  Click here for additional data file

Genes (10): ADCY9, CALM3, GNG11, PRKAR2B, PLCB1, GNA15, GNAI1, GNAZ, GNAQ, CAMK4
Column: Table_1.xlsx-Goat_BTM_HNGC-M159
Caption: The homologies, novel annotations, and the final lists of BTM genes are provided in **Supplementary Materials**  Click here for additional data file

Genes (33): C5AR1, ALOX5, FCAR, BST1, CSF3R, LY96, P2RY13, TLR6, MYD88, DYSF, TLR7, AQP9, ANPEP, CXCR2, TLR4, TLR2, KCNJ2, FYB1, APOBR, FES, WDFY3, TLR8, HSPA6, IRAK3, KCNJ15, TYROBP, FGR, FCGR1A, NPL, TLR5, NFE2, MGAM, NCF4
Column: Table_1.xlsx-Goat_BTM_HNGC-M16
Caption: The homologies, novel annotations, and the final lists of BTM genes are provided in **Supplementary Materials**  Click here for additional data file

Genes (15): KLF6, EGR2, CD83, BCL3, NR4A2, IL1A, NAA15, JUNB, ADAM8, MED1, RARA, LIF, ID1, KLF13, NFKB2
Column: Table_1.xlsx-Goat_BTM_HNGC-M160
Caption: The homologies, novel annotations, and the final lists of BTM genes are provided in **Supplementary Materials**  Click here for additional data file

Genes (14): BLTP1, BCL2L1, RBM38, SLC7A5, MBNL3, TSNAX, SP3, BNIP2, SPAST, ATF1, FNDC3A, RNF6, HERC4, RB1
Column: Table_1.xlsx-Goat_BTM_HNGC-M161
Caption: The homologies, novel annotations, and the final lists of BTM genes are provided in **Supplementary Materials**  Click here for additional data file

Genes (18): CLDN3, EHF, CDH1, MAL2, ELF3, LLGL2, PRR15L, TMC4, MYH14, PKP3, NAT8, CLDN7, EPCAM, CLDN4, TJP3, ST14, GRHL2, SPINT1
Column: Table_1.xlsx-Goat_BTM_HNGC-M162_0
Caption: The homologies, novel annotations, and the final lists of BTM genes are provided in **Supplementary Materials**  Click here for additional data file

Genes (10): TJP3, EPCAM, S100A14, CLDN7, BSPRY, PKP3, TMT1A, CLDN4, CLDN3, CDH1
Column: Table_1.xlsx-Goat_BTM_HNGC-M162_1
Caption: The homologies, novel annotations, and the final lists of BTM genes are provided in **Supplementary Materials**  Click here for additional data file

Genes (12): CFD, ARAP3, BEST1, IMPA2, ARHGEF40, HSPA6, NPL, MBOAT7, TTC1, TYROBP, SLC40A1, TSPAN2
Column: Table_1.xlsx-Goat_BTM_HNGC-M163
Caption: The homologies, novel annotations, and the final lists of BTM genes are provided in **Supplementary Materials**  Click here for additional data file

Genes (7): SLC3A1, GIPC2, CYP3A7, DPYS, UPB1, LRRC19, HHLA2
Column: Table_1.xlsx-Goat_BTM_HNGC-M164
Caption: The homologies, novel annotations, and the final lists of BTM genes are provided in **Supplementary Materials**  Click here for additional data file

Genes (32): RBM47, SERPING1, TNFAIP6, PARP9, PRRG4, PDGFC, DOCK4, RSAD2, ATF3, IFIT2, HERC5, MX2, CCL20, IFIT1, IL18, HLX, ST3GAL6, CXCL11, DAPK1, PRKAR2B, FAM20C, MGST1, IFNGR2, PDGFRL, HESX1, SIGLEC1, IFIH1, CCL8, CSF2RB, CSF2RA, IFIT3, BCL2A1
Column: Table_1.xlsx-Goat_BTM_HNGC-M165
Caption: The homologies, novel annotations, and the final lists of BTM genes are provided in **Supplementary Materials**  Click here for additional data file

Paper: PMC8521192 (part 1 of 4)
